Paper: PMC7140857
Gene lists read by software from the paper's tables and supplementary files (Rummagene). Names were converted to human gene symbols, whatever the organism studied; row order is not kept.

Column: genes-11-00255.nxml--Resolving_Helicase
Genes (7): BLM, BRIP1, DHX9, ERCC2, ERCC3, RTEL1, WRN
